Paper: PMC11452211 (part 4 of 9)
Source: Rummagene, which extracts columns of genes from supplementary tables. Genes are given as human symbols even where the study used another organism, and not in the table's order.

Column: 41467_2024_52826_MOESM4_ESM.xlsx-S3-Unnamed_49
Genes (1002): TIMP2 IRF4 UHRF1 SHTN1 NPDC1 GIMAP1 CD163 NECTIN2 CENPF MS4A1 TMEM100 SGK1 ADGRL4 FGFR1 SVEP1 NRP2 IL7R CFB NPL ANKRD22 H1-0 SERPINH1 C1QTNF1 CYP27A1 BGN IL4I1 PIM1 CSF2RA EIF4E3 HMGB2 CKAP4 MAP1LC3A XBP1 COCH ABCA6 KCTD12 FGD2 CRIP1 ENO1 STAB1 MMP9 PGD ADCY4 HSP90AB1 PLOD2 MRC1 TC2N LAMB1 NAMPT THBD TNFRSF6B NOTCH3 MMP13 PALLD GPX3 CYBB FGF7 SERPINF1 CALD1 COL5A3 SMARCD3 TMEM255B IER3 DPYSL3 LRRC10B SLCO2B1 C1S JAG1 CNN3 POU2AF3 PALM2AKAP2 BANK1 CD34 TNFRSF9 CD4 CTSC SCARB2 THEMIS2 TCF4 CCNB1 OSMR ADAMTS1 DCHS1 FBP1 PLXDC1 OAF PLEKHG1 KCNN3 FCMR PIK3AP1 SOX18 PMAIP1 CTHRC1 RAB13 EMP1 TLR6 ZBTB46 GIMAP5 SCARF1 VEGFC COL16A1 MPEG1 P2RY6 PLXDC2 IFITM3 RNF144A CADM1 PCOLCE CXCL2 IL2RB SEMA7A CDKN1A LRP1 ADAM28 FBLN1 PTGDS EPHX1 DOK2 LAG3 APOL1 MS4A6A C2 DUSP2 DUSP6 ARHGEF10L CCSER1 SAT1 MEOX1 PIK3C2B AMOTL2 COL5A1 SOCS3 MGAT1 FCGR3A GIMAP6 CAPG BTG1 NEK2 DHRS3 TCN2 PLD3 COL15A1 ELN PPFIBP1 FOLR2 COL4A1 CIITA IDH1 CDCA3 NINJ1 CTLA4 SLC11A1 MCOLN2 LIMS2 PDLIM1 MMP2 RASD1 CD209 HES4 SOD3 SLCO2A1 EGFL7 MARCKSL1 SH3PXD2B MSC VAT1 AIM2 NFKBIA SYNGR2 MARCO LHX2 POU2AF1 SPARC GBP2 EFEMP1 CP RBMS3 ITGA9 FAM20A NPC2 APP H1-2 HCK MUC1 IL18BP CXCR5 IFI44L ADAM15 PSAP FASN SFRP4 PLPP1 PLA1A VEGFA CD9 ZFP36L1 PLAC8 CD55 HIC1 HSPA2 SETBP1 GPNMB FCRL5 HVCN1 NCF2 COL4A2 CCL4 CST7 CEBPD VAMP8 DOCK4 C1orf162 MYADM SH3TC1 CHI3L2 H4C3 CXCR6 CST3 CD3E FOSB MERTK COL5A2 ARHGEF17 PEAR1 PSTPIP2 GJA1 SLAMF7 BHLHE41 RGS16 AOAH C11orf96 FCGRT IL10RA SLC46A1 FMNL2 CREG1 NCKAP1L CRISPLD2 ACKR1 SPHK1 BLVRB MRC2 CR2 PTPRS NPC1 RBM47 CPM NLGN2 IL1R1 PTPRB FOS HJURP HAVCR2 MMP17 SCO2 LAMB2 APOBR CLCN4 GZMK CD79A SLC17A9 LOXL1 SELENOP LILRB4 CD84 PLEKHG3 IFIT2 FGL2 NBL1 HMMR CD96 HRH2 PDGFC MMRN1 TYMP ATP6AP1 RNASE1 CLEC12A PMP22 IRAG1 IRF7 TOP2A CCNB2 FAAH2 RENBP ITGA5 CCNA2 CCR6 NR1H3 NR4A2 SEC31B CDKN2C ZC3H12D ENPP2 TXNIP EMILIN2 PDK4 ST6GAL1 TCF7 RAC3 SNAI2 GSAP BLNK KIAA1755 FBN1 ADGRL2 TLR10 KPNA2 INHBA CDH1 CALHM6 LAPTM5 H2BC9 RALGPS2 PLAUR NR2F2 ITM2C PKDCC PXDN CD5 LAP3 BMP2K LTA4H F13A1 C1QB C3 KIF2C CYTIP ABCC3 SEL1L3 PLTP SYNE1 SLC39A8 SLC7A5 PAPLN LGALS3 CXCL11 PLVAP CLEC7A IGFBP5 LTBP1 THBS1 DERL3 PAX5 FZD1 HS3ST3B1 C1QA ZNF521 TNFRSF13C TPM1 TNFSF13 SERPINE1 PDGFRA NUAK1 SAMD3 OLFML2B SIT1 IGSF6 GAS1 POSTN ZFP36 SLAMF6 LGALS1 AEBP1 IER5L BTG2 NKD2 MAFB CCL19 ERC2 TNFRSF25 SPON2 THBS2 COL6A3 PLOD3 CSF2RB CENPE INSIG1 FARP1 C1R DOCK5 CDC20 TNFRSF12A TCL1A S100A8 IFIH1 PDGFB CLEC14A UACA DHCR24 ACTN1 IQGAP2 RGL1 IFI44 SPAG5 GEM DOCK1 C7 PTGIR NEK6 TPX2 RNF144B HTRA1 SNX10 FCER2 NUSAP1 CTSW ENTPD1 PARVA TIMD4 MYLK NR4A3 CCL18 LYZ MFSD1 EBF1 GPAT3 NRP1 KIAA1217 FBLN5 MX1 TROAP NFIX CD300LF UPP1 GRAMD1B PPT1 SLC15A2 NDC80 PGAM1 CCL21 TSC22D3 CAVIN1 RNASE6 CD8A SLC31A2 HPSE KCNMA1 HMOX1 STOM EHD2 H2AC8 HK3 UBD TNFAIP3 ADAM8 PFKFB3 FBXO32 TGFBR2 PRRX1 ITGB2 P2RY13 FTL ARHGAP9 FILIP1L GIMAP7 SLC8A1 JUN JDP2 LBH PKIG HOXD4 STING1 CXCL13 SLC15A3 CCDC50 ACSL1 TNFRSF18 NELL2 ANXA6 FLRT2 TMEM176B DPYD EGR1 LMO2 FCRL1 FCRLA TIMP3 KMO TNFAIP2 CFH GAS6 CXCL9 FOSL2 TGFBI PARVG RGCC THY1 CSF1 TUBA4A TNC CPE COL14A1 PNOC TFPI WNT10A CD276 ALPK2 AXL VIM FAM20C GLI3 GASK1B RASSF2 SCN3A COL3A1 CLDN7 MCAM COL6A2 LAMP3 IL6 ASF1B ATP6V1B2 EAF2 HSPA1A EOMES DYSF CLMP NAV1 LTB GM2A LUM LILRB2 ADAMTS9 ACP2 SIGLEC1 GPR68 TMEM140 MGP CD248 TPM2 TLR4 CD22 MXRA8 CTSB TNFSF9 PHLDB1 PLAU TANC1 GSN COL18A1 IL1R2 ANPEP SCARB1 CD68 FZD4 ANXA1 GNG4 PTPRF SPIB DUSP4 IL18 TLR7 CSF1R FRMD4A KLF4 CMKLR1 SULF2 CCR2 KCNJ2 PIM2 PLA2G7 P2RY10 MAP4K4 PLK1 SOD2 MFAP5 ABCA1 FAM107B CALCRL LY75 FAT1 DCN CHI3L1 GNS CRIP2 NME1 TTYH3 TNXB PLXND1 NDFIP2 TNS1 AURKB PODN TMT1A DOK3 TUBA1B SHE PDE3B ORAI2 HCLS1 IBSP SHC1 APOE DOCK6 DNM1 SIRPA PLXNA1 BCAR1 CCR1 FSTL1 LAT2 PRSS23 ADAMTS2 PRDX2 KLF6 SECTM1 HYAL2 ABI3BP TNS2 ARRB1 IL17REL ALOX5 CDT1 CD109 ENG GTSE1 NR4A1 EPAS1 VAMP5 KCNJ10 SHCBP1 UCP2 EGR2 S1PR1 RRM2 RIPOR1 EGLN3 FSCN1 SQSTM1 TNFRSF13B ICAM2 GOLM1 FCRL2 SORBS3 TENT5C TLR2 CCL4L2 SERPING1 CD40 GBP5 MEIS1 ID2 NUF2 AGRN RUNX2 CYBRD1 IL3RA ITGB3 COL1A2 SPARCL1 DENND2B GPR183 KYNU ADAP2 PLEKHG5 RASGRP2 ACTA2 FCER1G S100A10 KIF11 BASP1 WHRN CYFIP1 CSRP1 NID2 COL6A1 TM4SF1 NIBAN3 DENND3 HTRA4 TINAGL1 SLC40A1 SLC26A11 ITM2B TGM2 PLAAT4 GPC1 NIBAN2 IGFBP4 IGFBP6 EPB41L3 SAMD4A AKT1S1 TNFSF14 GIMAP4 IFI27 STAP1 HSPA1B LTBR GPR171 MYL6B TSPAN4 SVIL CCDC80 CYBA VCAN PHLDA1 NCF4 CXCL16 CLDN5 VCAM1 LRRK2 LPAR1 FNDC3B KLRK1 TRPM4 SDC4 PREX2 IKZF3 CD63 PRKG1 MYO1G TMEM176A MZB1 CCL2 GRN CFD LOX S100A16 PDGFRB COL1A1 TNS3 NID1 MT2A HBA2 KIT CBFA2T3 CTSA CCN2 DAPK1 TSPAN13 CRTAM NR5A2 SIGLEC9 MCTP1 RRBP1 CD72 KLF2 AGAP1 ALDH2 GZMA A2M ADM GIMAP8 DEPP1 TUBA1C VWF NFAM1 ATP2A3 SELL ITGA1 MFGE8 HHEX IGFL2 DAAM2 EGR3 NES LILRB5 ADAMDEC1 CEP55 IGFBP3 SPP1 AHR KIF23 ST3GAL5 ITGA6 KIAA0040 TFEC SAMHD1 IL13RA1 CCL3 FNIP2 SMAD3 RASSF4 SCIMP ID1 LPAR6 CCR7 CXCL10 E2F1 F3 KLHL14 ARHGDIB ADAMTS14 RXRA H4C11 BIRC3 LDLR CD14 MARCHF1 LGALS3BP SELPLG IL32 SYK EMILIN1 PLPP3 CTSL PECAM1 RHOB WDFY4 GAA DAB2 FLNB GNAQ HSP90AA1 AIF1 DAPP1 BCL11A KIF14 METRNL MMP19 NOP16 MKI67 IGFBP7 ST8SIA1 ZEB2 TIMP1 CD38 MS4A4A ID3 ECSCR TAGLN ITGAV LIFR CCDC102B CLEC10A TAGAP LMNA BMP1 CERCAM TUBB4B VCL CXCL12 DKK3 IFNG ENAH CDK1 MICALL2 KCNE4 ABCC5 COL27A1 MYL9 ZBTB32 NFIB CD83 EGFR RBP5 GGT5 EHD4 DUSP1 RAP2B FMN1 DNASE2 TMEM63C PCDH9 VSIG4 IDO1 IL23A CR1 FPR1 TNFSF10 LHFPL6 CRIM1 BCL6 SDC3 SLC1A3 LSP1 LILRB1 PIK3R3 ATF3 BRI3 ANKRD18A CCN1 S1PR3 PDLIM7 EXT1 VASH1 IL1RN SCD PRF1 S100A6 TCIRG1 SERPINA1 ADAM33 CD79B LGMN BUB1 LTBP2 EXOC3L4 FADS2 CD7 FUCA1 PLD4 MYO7B CPVL SLAMF8 GZMB TJP1 NDRG1 CCR5 BLK GBP4 LYN RCN3 LIMA1 CD1C DRAM1 KLHL6 ANXA2 HSPG2 SCPEP1 KLK1 AFDN CCNF FBLN2 CCL8 TYROBP IL10 DST CNOT12 NFKBIZ DLGAP5 ACE CEBPB CYP1B1 CORO1C PHACTR1 ADGRE2 EHD3 PLA2G2D FTH1 FN1 LAMA4 SPRY4 CCL5 ISLR UBE2C SIGLEC14 NFATC4 MAF FXYD2 TK1 RAB20 ATF5 ADGRG1 TNFRSF21 VWA1 TSPO CRTAC1 CAVIN3 AQP1 NUPR1 TSPAN3 ODC1 CTSD C1QC RAMP3 MYC RILPL2 C3AR1 MMP14 ITGB5 CD93 FXYD6 CAV1 P2RY14 ALDH1A1 BARX1 NNMT AFAP1L2 CD24 CD300A PLXNB2 COLEC12 PRC1 PTPRG FAM237B IFI30 SNX22 FLT4 PLBD2 CD19 S100A9 CSF3R IRF8 RIN2 COL12A1 CLU LHFPL2 FPR2 UNC93B1 DMXL2 GLUL LRRC25 CPNE5 GNLY NHERF2 RBPMS CTSK ELL3 JAML

Column: 41467_2024_52826_MOESM4_ESM.xlsx-S3-Unnamed_56
Genes (1036): LMO2 PSAP PLAC8 SPARCL1 CYBRD1 TSPAN3 CSF3R COCH S100A13 CDH1 ZEB2 MYBL2 AXL KIF23 TNFRSF12A BMPR2 COL18A1 GPNMB NRP1 RNASE1 CD40 MYL9 GIMAP4 LILRB2 CCN2 TUBA4A ZBTB32 BRI3 HIC1 IGFBP7 KALRN HPSE TNS1 EPAS1 LPAR1 MRC2 GPX3 SULF2 OSMR C1QTNF1 ST6GAL1 PLTP GPAT3 ELN EHD2 ATP6V1C2 IRF8 KIF2C ECSCR TC2N CPM COL16A1 ITGAM MADD IRX3 TNFRSF21 CLNK RALGPS2 TMEM176A TCL1A IFIH1 IL2RB FNDC3B MDFIC FGR SLC12A7 THEMIS2 CLMP CD248 DOCK1 ACSL1 RNF130 CYP27A1 FMNL2 FADS2 AOAH FSTL1 CXCL12 DENND2B P2RY10 SLC40A1 SVEP1 FOSL2 SNAI2 ALOX5AP GZMH NME1 NLGN2 VEGFA GRN SELPLG SNED1 TNS2 TNFSF13 CCNB2 RHOF TXNDC5 NDRG2 C12orf75 MYO1G SETBP1 RGS1 SERPING1 RAMP3 C3 HSPA1B BCL6 PHGDH PLOD3 CDCA3 ITGB3 VAMP5 MAFB FPR2 FRMD4A MTSS1 DYSF OASL IFNG CSF1R H1-3 CPVL NOTCH3 LRP1 HOXD4 RNF144B UGCG PHLDB1 LAMB2 ITGB2 HCLS1 DOCK4 NIBAN1 RIPOR3 KCTD12 PLA1A TAGAP TNFAIP3 TNFAIP2 NNMT HVCN1 MUC1 SELENOP VASH1 SLAMF8 ITGAV IL1R1 SERPINA1 TPM1 NR1H3 TFPI C3AR1 CCND2 HK3 H1-2 CXCR6 NUSAP1 TPM2 PHLDB2 CCND1 CXCL13 CR1 EPHX1 TMEM37 NAGK ACKR3 ATOX1 FILIP1L FCRL2 MARCHF1 IL23A PLAU EMILIN1 CENPE AKT1S1 VCAN GAS1 FGFBP2 EMP1 TUBB CCN1 ADA2 ENG ABI3 CD79B C2 GNS SAT1 H1-0 CEBPB HAPLN3 COL27A1 KMO DOCK5 CORO1C NOP16 AFDN AIM2 UACA CDCA8 CADM1 MEOX1 ADAMDEC1 SPRY4 S100A9 HSPA6 CIMAP1B ACHE FZD1 SCO2 IL33 ATP2A3 NFIB ICAM2 FAM43A S100A10 COXFA4L3 MFGE8 CCR6 SPAG5 NCF4 GSAP CRISPLD2 CAVIN1 EGR1 MMRN1 PEAR1 C1S TAGLN BCL11A GNAQ PDGFRB AIF1 SPRED1 RIPOR1 KCNN3 PLXDC2 IRAG1 RAB20 CD68 TGFBI CCNB1 SERPINB6 APOE SNX10 MARCKSL1 CXCL10 TNFRSF13C CXCL9 CD84 LILRB1 GLUL FPR1 IL18 ACP5 KLF4 ADAM8 HAVCR2 NHERF2 FTL CRTAM JAML MXRA8 SLCO2B1 LAIR1 TXNIP PLXNC1 COLEC12 SHCBP1 MMP13 COL4A1 NBL1 DPYD NIBAN3 VWA1 TUBA1B TNXB RASSF2 POU2AF1 LAP3 KCNJ2 H4C11 XCL2 TYMP PLEKHG5 ID1 HTRA4 RIN2 UNC93B1 FAM20A GBP4 ITGA9 HTRA1 ADGRE2 CYTIP FCGRT SHTN1 ROBO1 NCEH1 ITGAX COL6A2 FCER1G ACE FCRL1 LAMB1 ADGRB1 TSC22D3 SLC43A2 ST3GAL5 MX1 FNIP2 GBP1 SYK CP ACP2 CKAP4 SPRY1 IL10 CXCL11 CMKLR1 FAM237B MCOLN2 FBN1 CDT1 PAPLN PLK1 NUAK1 SPHK1 CERCAM ADAMTS1 F5 IGFL2 HMGB2 AEBP1 IFIT3 IL17REL COL6A1 ADGRL2 PALLD RAI14 PCOLCE FN1 CD19 SLC15A3 SLCO2A1 KLRK1 MICALL2 CRIP2 GLI3 CD5 ITGB5 LGMN CDH11 TANC1 MCAM UCP2 NPL CSF1 ANPEP CTSK PARVA ST8SIA1 ADAMTS13 SCARF1 RAB13 DCHS1 BCL3 TSPAN13 PPM1J PTPRF NFKBIZ LAMA4 MNDA MMP9 FARP1 ACTA2 MYADM NID2 NCKAP1L ADAM15 FUCA1 TIE1 PIK3R3 TGM2 PDGFRA ME1 LPCAT2 PTPRS GASK1B RAPGEF5 C1QB TFEC PTAFR UHRF1 FMN1 THBD RRM2 CLDN5 CCL2 GM2A CD24 WARS1 TUBA1C INSIG1 OLFML2B SCPEP1 COL14A1 H4C3 ABCC3 SQSTM1 FCGR3A WDFY4 OAF IFI27 TCN2 CCDC80 KIF11 PDGFC KCNJ10 IL21 ZBED2 LGALS9 BACE2 SLAMF6 ACVRL1 EOMES ALOX5 FPR3 RBP5 IFI44 WHRN NPDC1 CDC20 IL4I1 SCARB2 DLGAP5 LIPA FBLN1 PLXNB2 FASN NECTIN2 DUSP4 POSTN GIMAP5 DUSP6 CYP26A1 DOCK6 IER5L GNLY MYL6B BLK CHI3L1 CLEC14A RCN3 TPX2 PLAUR KIF14 FZD4 TNC SEMA3F ARHGDIB SLC46A1 CCR2 TMEM204 NPC2 TAMALIN AGAP1 IRF7 TPST1 ASPH OLFML3 CD163 TSPAN4 IGSF6 CFB ASAH1 SPI1 LGALS3 DHCR24 SOX18 GEM CLEC10A NCF2 PLD3 CD9 LHFPL6 NUF2 CCNA2 HSP90AB1 TLR2 DST CCSER1 SFRP4 IFI44L FUT7 CCL21 LGALS3BP NABP1 TRPM2 IL7R PLEKHG1 ADAMTSL4 SH3PXD2B EMILIN2 DAPK1 SIGLEC10 COL5A2 DNM1 THY1 CTNND1 ANXA6 TK1 IFIT2 CXCL16 LOXL1 PDPN HCK GZMK APOL1 EAF2 BATF2 MATK LAG3 CCDC102B CD22 DEPP1 AURKB IGFBP3 CDKN1A NEURL2 ADAP2 NDC80 PRC1 NPC1 RHOB IGFBP6 KLRD1 FOS CYBB DPT AQP1 ADGRL4 IL1RN SHE UBD CFD GSTP1 SERPINF1 NPM3 CTSW FXYD2 CD34 PRCP CTSL NIBAN2 MARCO S1PR3 C11orf96 COL12A1 COL4A2 TIMD4 LHX2 CALD1 RASD1 COL15A1 ARRB1 CST7 GRINA FKBP10 IL13RA1 EGFL7 SERPINE1 IQGAP2 SORBS3 PMP22 GPR132 GZMA DPYSL3 LUM ZNF521 TM4SF1 IER3 PLBD2 SLC8A1 NCOA7 GTSE1 DLL1 PDGFB MT2A ZNF385A PKIG PRDX2 TUBB4B PLPP3 INHBA BCL2A1 TLR4 SELENOM ENAH S100A16 HSD17B4 QKI CD276 CRTAC1 H2BC3 HSPE1 SGK1 SMARCD3 CIITA THBS2 EGR3 ISLR A4GALT PDLIM7 PIK3C2B IKZF3 NID1 ATP6V1B2 GBP5 CCL18 GCA CHI3L2 FLNB TOP2A CD93 LILRB4 CLDN7 LIMA1 SLC7A5 CLU CDK1 C1QC C1orf21 ADAMTS9 ANKRD22 LHFPL2 TCIM CD300LF NMUR1 GIMAP7 SCARB1 JDP2 EGFR GSN KIAA1217 S100A8 AGRN CCNF BUB1 DOK2 F13A1 KYNU BTG2 NFAM1 MPEG1 COL1A1 PFKFB3 LTBP1 BASP1 ANXA1 PRRX1 PAX5 CBFA2T3 PRF1 IBSP FOSB CTSZ FCGR2A GADD45B HYAL2 TYROBP INCENP JUP CLEC7A LAMC1 ARHGAP23 PEG10 EPB41L3 ABCG1 ARHGEF17 EBF1 MAF TNS3 FTH1 TROAP LDLR EIF4E3 GIMAP1 HHEX SAMD3 APOD CCL5 SERPINH1 ASF1B MRC1 PLEK FAM107B PTPRG PLXDC1 LAMA5 ACKR1 CFH RBMS3 CD63 FOLR2 PLXND1 PKDCC MGP MS4A7 SLC1A3 GPR171 KIT TNFRSF18 DDIT4 MMP2 BLNK TCF7 P2RY6 GZMB H1-5 SIGLEC9 GNG2 H2BC9 CEMIP CEACAM1 LRRK2 TIMP1 IL3RA DUSP2 HJURP GAA BARX1 PLA2G4C SCARA3 FGL2 PLEKHG3 CTHRC1 VSIG4 RASGRP2 PODN LAT2 DHRS3 F3 THBS1 LOXL2 LITAF BLVRB POU2AF3 SIGLEC14 H1-4 ADCY4 SNX22 CKB IDO1 SLC26A11 EPB41L2 MGLL CD72 RENBP PREX2 GPR68 CPE SGPP2 EFEMP1 A2M ZBTB16 CCL8 RBM47 ENPP2 CD3E H1-1 CRIP1 BGN JAG1 SLC22A3 FAM20C CNN3 DDX21 PDCD1LG2 BMP2K DAAM2 LYN COL6A3 TINAGL1 SCIMP EGLN3 MAST4 CD274 BCAR1 CXCL2 TIMP2 JUN KCNE4 KIAA1755 CD14 LTBP2 ERC2 COL3A1 PRKG1 CDH5 ADAM33 GAS6 TTYH3 CNOT12 PTGDS CLEC12A STAB1 C1QA APOL3 MXD3 IL18BP SLA2 KPNA2 UBE2C PRSS23 MCTP1 RXRA NR4A1 CDKN2C PMEPA1 DAPP1 FGF7 HSP90AA1 FBLN2 AKAP12 NRP2 SYNE1 C1orf162 ARHGAP9 NDFIP2 LRRC25 SLC38A6 RAC3 CSF2RA MS4A1 SPOCK2 LTBR TJP1 PROX1 LSP1 FAT1 IFI30 SECTM1 DNASE1L3 FXYD6 CCL19 MARCKS CD96 DMXL2 PTGIR SOD2 CTSD ENO1 PLVAP SLC7A7 SIRPA TMEM100 COL1A2 TNFSF10 TMEM140 PLXNA1 ACTN1 MYLK SDC3 EXOC3L4 TMT1A HSPA2 FBLN5 FRMD6 C5AR1 SPARC MAP4K4 SLC15A2 PLA2G2D MERTK SAMD4A ADAMTS2 CTSS DUSP1 TNFRSF6B GIMAP6 DOK3 ALDH2 RGL1 GGT5 ANKRD18A PMAIP1 PDK4 ITM2B KCNMA1 SRC HS3ST3B1 CYP1B1 NR2F2 DCN FLRT2 NR4A2 ZFP36 P2RY13 HIVEP3 DOCK9 EMP3 PDE3B SLC31A2 CITED2 MEGF6 LTA4H LRRC10B CYFIP1 EPHB4 VWF TNFSF9 CD79A FCRL5 CLIC4 PSTPIP2 DSE SIGLEC1 ZC3H12D WNT10A CCR5 CREG1 CCL4 PTPRB PHLDA1 PXDN TGFBR2 SIT1 PLA2G7 CCR1 CST3 MS4A4A PLPP1 HMMR MMP11 SAMHD1 LIMS2 IL10RA DNASE2 CEBPD MMP12 SPP1 CHST15 IGFBP5 TCF4 TSPO MMP19 FGD2 CD209 TCIRG1 NAV1 IL1R2 SVIL HMOX1 COL5A1 ABCA1 NEK6 NEK2 GJA1 SLC11A1 NUPR1 DAB2 PLOD2 IFITM3 SFRP2 ALDH1A1 PIK3AP1 VIM HSPD1 CENPF TIMP3 CALHM6 MKI67 AMOTL2 SLAMF7 SLC17A9 SOD3 LYZ DRAM1 NKD2 MYO1B HSPG2 RASSF4 PGAM1 APP MMP14 VEGFC MS4A6A LST1 ADGRG1 CRIM1 TMEM176B LBH STS RBPMS CD4 CD8A CAPG ADAM28 MEIS1 CALCRL CCL4L2 NFATC4 RILPL2 ITM2C ARHGEF10L GOLM1 CLEC4M TLR10 H2AC8 SERPINB9 GPR183 LAPTM5 C1R TRPM4 BANK1 ABI3BP PPFIBP1 CD7 CCL14 MX2 CTSH LIFR NR5A2 ZFP36L1 C7 IGFBP4 IL32 ITGA5 PTPN12 VAT1 CSF2RB ADM MFSD1 S100A4 LILRB5

Column: 41467_2024_52826_MOESM4_ESM.xlsx-S3-Unnamed_63
Genes (782): CNN3 FCRL1 OLFML3 SOCS3 CD38 FGL2 SCARF1 HERPUD1 PRRX1 GBP1 SELL LIMA1 CFH NABP1 CEMIP CSF2RB CD84 RIPOR3 TNFSF14 CD24 PLAC8 VAMP5 BANK1 IL18 KCNJ10 PRSS23 TSPAN4 CP LGALS3 FMN1 CDC20 SORBS3 CCL5 NAV1 RAB20 IL13RA1 PTGDS NKD2 COL4A1 PLEKHG3 PSTPIP2 SELENOM TANC1 PGAM1 SLC8A1 PLXNB2 DDIT4 GIMAP8 FXYD6 PLA2G2D PLCB2 POU2AF1 IRF4 LTA4H IRAG1 PLTP TNS2 MAFB LGALS3BP SIGLEC14 PLVAP HAPLN3 LYZ SERPINB6 CCSER1 TFPI SPI1 SNTB1 EAF2 RXRA UCP2 NNMT SSR4 NFKBIZ TUBA4A NUSAP1 FCMR CLEC10A CD79A HCK ARHGAP9 CDH5 GNG4 TNS3 SPARCL1 EGLN3 SIGLEC10 CFB COL1A1 CLDN5 DENND3 F3 GZMK LILRB1 ITGAX TUBA1C ADAMTS13 C1orf162 SLCO2A1 VASH1 ZBTB32 FILIP1L LPAR6 CADM1 TUBB4B PLAU CRIP1 PECAM1 IL2RB LHFPL2 SLAMF8 PDGFRB NR2F2 FADS2 ZBTB16 LPAR1 PDGFRA ADAM8 SLC7A5 PKDCC ORAI2 MYBL2 CD14 PARVG TMEM37 ACKR1 EMILIN2 ITGAM AGRN CCN1 GM2A S100A6 ADAM33 IBSP ADAM28 MCTP1 NR4A1 NFIB BCL3 DPYD JUN KIF23 SLAMF6 FASN IFITM3 RGL1 PLA2G4C CHST15 KIAA1217 ASPH GIMAP1 ANKRD22 PALLD TIMP2 RASGRP2 SLC17A9 HPSE WNT10A KYNU GASK1B IFIT3 SMARCD3 TRPM2 CIMAP1B GBP5 NAGK H1-2 KCNMA1 TPM2 SOD2 P2RX7 ADAMTS1 GPR132 ST6GAL1 CCNB2 GIMAP6 KCTD12 C5AR1 SEL1L3 ENPP2 CD40 FZD4 RBM47 TNFRSF4 CD55 ERC2 MFSD1 ANPEP DYSF DEPP1 MRC1 BLK HES4 OSM CXCL10 THBS1 SAMHD1 DUSP4 FCRL5 PTAFR CTNND1 SPHK1 SYK BCL2A1 NMUR1 PFKFB3 WHRN RASSF4 ADGRG1 QKI RALGPS2 ITM2C STS FAT1 PIK3AP1 FCGR3A BUB1 PLXND1 FLT1 RBMS3 PLXDC2 TNFSF10 SLC7A7 CMKLR1 CCDC50 SHCBP1 NEURL2 C3 FNIP2 SCARB1 FCGR2A NCF2 ITGA5 NFAM1 H4C11 CAVIN1 CCL19 CCNB1 NUAK1 GBP2 ADAMTS2 SVEP1 PHLDB1 TNC KIF14 MKI67 LRRK2 LGALS9 PLEKHG5 PIK3C2B SERPINF1 NOP16 THBS4 TROAP APOL1 GRN CYBB ENG TFEC PEG10 ID3 LTBR LIFR IDO1 NPDC1 GBP4 CTLA4 NR1H3 KIF2C GPNMB PLBD2 ITGA9 RASSF2 TJP1 DAPK1 S100A8 STOM BCL11A TGFBI TSC22D3 MYL6B MS4A1 IGFBP3 CD79B CREG1 UBE2C CEBPD ASF1B H4C3 DPYSL3 CD44 CCDC80 PLXNC1 FAM20A MERTK CCNA2 CAPG FMNL2 NPC2 SGK1 HSPD1 SIGLEC1 HMOX1 H1-4 PHACTR1 CTSD MARCHF1 CD72 CDT1 SERPINE1 OSMR VEGFC SAMD4A FBP1 UPP1 CD93 C1S CCL2 CD163 SLC1A3 KLF2 SULF2 BCAR1 KLF6 PAPLN SPAG5 SIGLEC9 LIMS2 LTB TMEM140 CD68 DAAM2 TMEM176A TGFBR2 RRM2 IFI44 MMP14 LPCAT2 SIRPA EPHX1 BACE2 NR5A2 KPNA2 ARRB1 ENO1 DSE NRP1 CD80 HTRA4 IL2RA GGT5 GPX3 MCOLN2 ALOX5 CYFIP1 TUBB SLC43A2 FAM20C PDE3B CD300A CALD1 PLA1A FGD2 MMRN1 ME1 IRF8 ELN CRISPLD2 E2F1 LAMB2 JDP2 ADAM15 ELL2 MAP4K4 ABCG1 EFEMP1 HSP90AB1 INSIG1 EPB41L2 MMP2 EGFL7 HMGB2 GLUL SECTM1 IFI27 FNDC3B MYO1G CCL4L2 ACE F13A1 S1PR3 ANXA6 SNX22 FSTL1 RBP5 ATP6V1C2 DOCK4 HS3ST3B1 JAML FAAH2 CD274 TC2N MARCO APOL3 ICAM1 RNASE6 SCPEP1 EXOC3L4 H2BC9 HEG1 BASP1 SAMSN1 NPM3 CD8A SOD3 TNFSF13 C2 IL1R2 TPST1 LRRC25 NDC80 P2RY13 DUSP6 TGM2 LST1 CXCR6 CHI3L1 C1QA CD22 CYP27A1 CLEC14A UBD CFD NCKAP1L PDGFB LAT2 LAP3 COL16A1 ACP2 TCIRG1 CSF3R GNAQ HOXD4 RNF144B IGFBP7 IRF7 TK1 CD109 H1-1 EHD2 IKZF3 MDFIC RIPOR1 SCO2 TNFAIP2 RUNX2 LAMA5 GLIPR2 GRINA C1QB GLRX VCL CEP55 DUSP1 IFI44L PRCP CCDC102B LILRB4 P2RY6 LOXL1 S100A4 CST3 ACTA2 CYBA PSAP CTSH LILRB2 DMXL2 MAST4 SAT1 H1-3 AOAH SH3PXD2B DRAM1 FTL CSF1R FCGRT S100A13 CTSS HHEX SEMA7A INCENP C12orf75 CCL3 IL1R1 CNOT12 ITGB2 CD34 FGFR1 LRATD1 RCN3 EMILIN1 COL4A2 NELL2 APP EMP1 AXL CLEC7A GZMA UHRF1 CXCL13 FRMD4A LSP1 PEAR1 FOLR2 APOE H2BC3 TMT1A BCL6 HAVCR2 LIF TOP2A DHCR24 ACSL1 IL23A THEMIS2 CCL21 HVCN1 IL3RA NEK6 TYMP NFKBID HJURP HMMR TPM1 TMEM176B IGFBP4 CLU CD160 SHE ZFP36L1 BTG1 RENBP CXCL9 ADGRL4 PLAUR TRPM4 CCNF H1-5 TNFRSF25 CCR7 NUPR1 BMP2K ZEB2 FBLN1 NDFIP2 SLC31A2 MYL9 IL4I1 RNASE1 CBFA2T3 MS4A4A VWA1 CST7 LAPTM5 CD19 IGSF6 TLR10 IGFBP5 MGP SLAMF7 LIPA H2AC8 ECSCR SPRY1 COL18A1 BATF2 IL18BP SDC3 EPAS1 FPR2 TSPAN3 KCNJ2 CLEC12A SLC15A3 ADAMTSL4 SLC38A6 DOCK1 LAMB1 ACTN1 HCLS1 FCRL2 ADAMDEC1 IL33 CXCL16 TCL1A CHI3L2 FOS SLC9B2 TIMP1 EOMES GAS6 MAF CYP1B1 TLR2 C1R TIMP3 CCL18 C7 PRC1 ADGRE2 THBD TLR4 EGFR SNX10 COL3A1 TAGAP BMPR2 SCD CTSK KCNE4 TUBA1B TCN2 MMP19 TAGLN CDCA3 DENND2B TNFRSF18 SH3TC1 SVIL RAMP3 NME1 DLGAP5 RGS1 PLK1 ODC1 PLEK LRP1 CALHM6 LAIR1 ADAP2 NIBAN3 CSF2RA PLPP3 LTBP1 RIN2 GTSE1 SCARB2 CXCL12 TTYH3 CCL8 RHOB CDK1 S100A9 IL10RA PLXDC1 MYLK DLL1 CCL4 CADPS PTPRS ADA2 GSN TM4SF1 VSIG4 SRC DOCK5 TNS1 PDPN DNM1 CXCL11 CAVIN3 RASD1 SLC12A7 CDH1 HSPE1 RAB13 CD3E OAF MNDA HSPG2 CTSL PLPP1 HK3 TXNIP WDFY4 ZC3H12D EPB41L3 VCAM1 ACHE HSP90AA1 POSTN MGLL TCF4 IL7R DOCK9 SCIMP AQP1 MPEG1 NUF2 SERPING1 SLCO2B1 AURKB ADGRL2 CXCL2 AHR GAA ANO9 DAB2 ISG15 ABI3BP LILRB5 COL27A1 TNXB JAG1 SERPINA1 GSAP CENPE CTSZ UGCG GNS PRF1 LYN MMP9 KLF4 ARHGEF10L NDRG2 CITED2 KIAA1755 NECTIN2 ABCA1 SELENOP CLDN7 CSF1 WARS1 CENPF GIMAP7 C3AR1 TYROBP KIF11 LMO2 GZMB MARCKS CR1 SLC40A1 DOK3 CEBPB GNLY SMAD3 LMNA TNFAIP3 IL32 OLFML2B SYNGR2 ABCC3 FPR1 LY75 NBL1 CYBRD1 MXD3 SNAI2 IFI30 SFN IFIH1 PLA2G7 FUCA1 PLAAT4 TPX2 KLHL6 FCER1G ROBO1 ALDH2 PAX5 RNF130 STAB1 NCF4 MS4A6A NHERF2 COL6A3 BTG2 CDCA8 RBPMS

Column: 41467_2024_52826_MOESM4_ESM.xlsx-S3-Unnamed_70
Genes (972): VCAN CCNB1 TLR4 PTPN12 CR2 IL10RA EGFL7 NFKBIZ GPR132 CTLA4 P2RY6 COL12A1 HJURP SERPINE2 ID2 CMKLR1 CD9 C1QA PARVG SPARC DENND2B CH25H DNASE2 LIMA1 LAMB2 CDCA8 CHN1 PDGFRA LOXL1 CPVL PI15 TIMP1 COL4A1 MYL9 DKK3 DPYD PLXDC2 LRRC10B SERPINH1 CSF1R PLAAT4 SLC17A9 GALNT16 CENPF HSPG2 KIF2C CEBPD HYAL2 IFI44L CD79B ACTA2 CTSB SPOCK2 KIF23 CLDN5 ENTPD1 COL15A1 RND3 NRXN2 JAML KCNT2 TNFAIP3 CCL5 LST1 ZBTB16 HAVCR2 CYTIP FOSB CRTAM CTNND1 ANKH CCDC80 CCN4 ADGRL2 PCOLCE FBLN5 GXYLT2 RIN2 NELL2 AMOTL2 LDLR MAFB VASH1 SPP1 TMEM176A PTPRT CCR6 PEAR1 SIGLEC1 FGF2 ADAM8 AIM2 KLRK1 RBP5 GEM FNDC1 ATP1A4 TCIRG1 CLU COL5A1 CDO1 C3 CD7 MAL ZFP36 ENC1 DEPP1 GSAP REM1 WARS1 GPR183 TCIM TOP2A MXRA8 S1PR3 ALDH2 SOCS3 EBF3 MRC1 POSTN APLNR LURAP1L LILRB5 TNXB CD4 TGFBI TCL1A SCO2 ZC3H12D S100A16 TAGLN CASQ1 ALOX5AP GLIS3 SVEP1 FPR1 CHRD BCAR1 GBP1 CD93 EXT1 HVCN1 VAMP5 PLVAP RGS2 UNC5B CRIP2 BEX3 KLF6 MYBPC2 ITGAV VIM SOX18 IER5L RGS16 APOBR MXRA5 MYBL2 CCNB2 NBL1 S100A9 CXCL12 TNFRSF9 NFATC4 TMEM100 HSPB8 ABCA1 PLAC8 EGFLAM NUSAP1 FAM43A DAAM2 MKI67 PIM1 MUC3A SPRY1 OBSCN ADRA1A EPHA2 GLIPR2 MFGE8 GPX3 DHCR24 IL2RB SLC22A3 CD19 FAT4 SLC11A1 TIE1 IL32 CLEC1A EMILIN1 HAS2 NFATC1 CD84 CIMAP1B FMO2 MAST4 CAVIN3 TSHZ2 ABI3BP MFSD1 PCDH7 DUSP2 NLGN2 TPM1 GIMAP8 IGFBP7 THY1 IL18 MRGPRF GNG4 NCOA7 ADGRL4 APOD MAF BCL3 CFH FZD4 ADAMTS9 DLL4 CCL21 TGFB3 BMP1 PLA1A BTG2 NKD2 DCBLD2 RBMS3 PLXNC1 CDC42EP1 PLSCR4 IRF4 TANC1 SLC2A5 AEBP1 PLXNA2 OLFML2A FGR RGCC HBA2 SHOX2 METRNL COL6A3 IL17REL HPSE DES FGD2 CYP26A1 LTA4H PPFIBP1 FGL2 HAPLN3 FXYD6 LIPA CYBRD1 ANO9 PLXDC1 DPYSL3 LXN E2F1 BUB1 SLCO2A1 NUF2 S100A13 VCL TNFAIP2 IER3 CSF1 ACE EFEMP1 PLCB2 CSF2RB ADAMTS1 FCRL5 NCF2 ACP5 GPAT3 HMMR LGALS9 HCK P2RY10 A2M CSRP1 CNOT12 C1QTNF1 DAPP1 FDCSP PARVA CCDC50 ADAMTS4 LAP3 RHOJ C3AR1 ISG15 IFI30 IFIT3 WDFY4 TPM2 COL14A1 FRMD4A MYL6B ITGA9 EDNRA CRTAC1 FST COL4A4 RRM2 NCF4 GSN EDNRB COCH TXNIP BOC RHOF CTSH C1R IGFBP4 EBF1 DRAM1 CENPE CEMIP2 SECTM1 BIRC3 GLI3 G0S2 ST6GAL1 GAA ALS2CL GNS CIITA CHI3L2 H4C11 HK3 GBP2 RASGRP2 COL5A2 ACVRL1 NECTIN2 TPST1 ANPEP UGCG AKAP12 SLAMF8 SGPP2 CP MMRN1 CERCAM KEL FXYD2 ZNF703 WNT10A LAMA4 MS4A4A DUSP4 CYB5A PLPP1 KANK3 TFPI MPEG1 SYNPO2 KCNN3 CITED2 TIMP2 PRRX1 NEURL2 FLT1 RSPO3 ACHE BMP2K CYP7B1 APCDD1 GJA1 DAPK1 GIMAP6 P2RX2 TGM2 FBLIM1 UHRF1 GUCY1B1 TNS2 CAV1 MICALL2 ADGRA2 RASL12 HCLS1 CST7 SPRED1 HIC1 IL18BP HMCN2 EXOC3L4 CCL3 FILIP1L EPHA3 PMP22 DSE PLA2G4C ANKRD18A CHI3L1 COL1A1 SLC7A5 TMEM176B SIT1 NINL PLEKHG3 FOS GPRC5B SLC12A7 LILRB4 CPE LGMN PDLIM7 RHOB MYO1G NID2 BGN GNA14 LRCOL1 GBP4 TBX15 CEP55 MS4A6A RILPL2 GZMB KIAA1755 ST6GALNAC5 DTX4 SOD3 MYO16 NR2F1 SCUBE2 KIRREL1 ZBTB32 ECSCR GPR171 SLCO2B1 FCRL2 IFI44 UCP2 PDGFRB GJC1 MCAM F3 SOD2 CCL4 JUN PAPPA IGFBP3 CCL8 RAC3 APOL3 TUSC3 CTSL SULF2 CAPG SERPINF1 IGFBP5 DNM1 NR4A2 CHL1 RIPOR1 GIMAP1 FCMR SEL1L3 STRA6 TROAP SELPLG NAMPT IL13RA1 MFAP4 ATF3 DCN CD63 PRKAR2B FNDC3B IL1R1 VCAM1 KLHDC7B CXCL10 LTBR NDC80 GIMAP7 NPDC1 ITIH5 CILP ASAH1 UBE2C SPAG5 GGT5 ITGAX HOXA5 CD38 C1orf162 ADAM33 CCNF NFIX TCF4 FCGR3A PTH1R CD24 FKBP10 DDIT4 TNFSF10 PGAM1 DLGAP5 ITM2B NCEH1 ARHGAP9 RGS1 BACE2 MYLK RAPGEF5 LIPG C1S ADAM12 CXCL13 GREM1 TRPM2 PTGDS LAPTM5 MARCO LUM CD22 GM2A FAM20A H2AC8 PDLIM1 PLXNB2 GTSE1 CXCL9 HOXD4 NR2F2 FGFR1 RAB13 PDLIM3 LAMB1 EGR1 APOE TSKU CCL19 PLXNA1 IL2RA ZBTB46 LPAR1 FLNB SNCAIP TPX2 ALOX5 FMN1 IFIT2 BATF2 SERPINE1 RASSF2 KCNMA1 MMP2 NDRG2 SLC7A2 IBSP CTSW NFAM1 SAMHD1 CHRDL1 SLC38A6 CCN2 GZMK DPT ADAMTS2 ALPK2 COL8A2 QKI ANKRD29 FADS2 GJA4 RRBP1 ARHGDIB INCENP LAMA5 VEGFA FUCA1 OSMR PAPLN SCD ASPH CCN1 AFDN DLL1 LAMC1 NNMT SHCBP1 TNFRSF12A SELL SAMD3 RBPMS BTG1 PRC1 TDO2 C2 CKAP4 EPHX1 ICOS C7 COL18A1 OCA2 HS3ST3B1 TDRP VWA5A PLAUR TNFRSF18 CD55 LITAF PECAM1 CTSS FRMD6 LOXL2 TMEM119 SH3TC1 FMOD CLEC14A PHLDB1 ITGB2 TNFSF14 GPNMB PARM1 UBD CADM1 BLK RRAD ADRA2A L1CAM SNAI2 CRISPLD2 ABCC3 TNFRSF13C COL16A1 ZEB2 FN1 LBH GNG2 LAT2 NRCAM CCR1 COL6A2 AURKB EMID1 SLC39A8 VWA1 TUBB6 SIGLEC14 COL4A2 TUBB2B PGF SIGLEC9 COLEC12 ICAM1 IL7R IL3RA SERPINB6 FAM107B RUNX2 MCTP1 CD96 P2RY13 SPHK1 CDK1 PLPP3 THBD LTB SEMA3A AFAP1L2 TMEM74B GRN EHD2 PELO NPNT PTGIR ADAP2 C11orf96 CYP1B1 FTH1 DCHS1 PALLD IDO1 FCRL1 SEC31B ADA2 KCNE4 CALHM6 IFITM3 COL6A1 MOCS1 DUSP1 AHR SEMA5A CD40 THBS1 TRPM4 COL27A1 ID4 SYNE1 ITGA1 SCARA3 MARCKSL1 NDRG1 TNS3 SERPING1 LHFPL6 VEGFC EPB41L2 PKDCC LIFR LAIR1 CX3CL1 ST3GAL5 OLFM1 TNC TMEM63C LDB2 CPM FRZB VGLL3 OAF COL3A1 ACTN1 VSIG4 MAP1LC3A NRP2 BMPR2 RNASE1 NIBAN3 CD248 GRIP2 ABCG1 CD5 TENM3 ART4 SNED1 TNFRSF11B NR4A1 RXRA FILIP1 NEK6 MID1 TGFB1I1 SHC1 KLRD1 TMT1A KIF14 CALD1 NR5A2 GATA6 FCER1G KALRN FAAH2 FAM237B CD72 CD109 PLCB4 TSPAN3 TCF7 KIT CDC42EP2 SELENOM HIVEP3 NOTCH3 PTPRS RNASE6 IL33 FBN1 CCNA2 PDE3A PRKG1 CD68 ITGA7 MMP19 PDGFB PTGS2 ARHGAP23 SEPTIN5 S100A4 SIGLEC10 ICAM2 TIMP3 CDH11 IQGAP2 DOCK4 COL1A2 FERMT2 MEIS1 PLXNA4 LRP1 TNS1 NUPR1 RARRES2 CFB ISLR RAI14 ANGPTL2 CHST15 C1QC JAG1 COL7A1 SAMSN1 IFIH1 GPR68 FCGR2A PTPRF CD8A BCL6 PLEKHG1 WHRN ARHGAP29 LILRB2 NFKBIA IRX3 MCOLN2 LMOD1 CADPS2 LAG3 STING1 ADGRG2 GFRA1 FLRT2 ITGA8 FHL2 GAS1 HSPA6 DUSP6 MCOLN1 CCR2 CYP24A1 ZFP36L1 NFKBID CEACAM1 CD300A H2BC9 GPC1 ATP2A3 PSTPIP2 DLC1 RAMP3 CLDN7 MATK EOMES APP NME1 STAB1 PRSS23 SNX22 DOCK6 FGF7 NAV1 ARHGEF17 RNF19B SRPX2 EGR3 FSTL3 HSD11B1 MMP14 SEPTIN4 NCKAP1L DOCK5 ADCY4 MEGF6 GFPT2 CXCL14 COL5A3 POU2AF1 CLMP KPNA2 MARCKS ADGRG1 RASD1 ADAMTS12 CNN3 MYO1B PHLDA1 ENAH LRRK2 SERPINB9 MYADM RASL11A MS4A1 CXCL11 ROBO1 PIK3R3 SVIL CSF3R MSR1 GLRX MT2A PRF1 AGAP1 CCND2 SPRY4 PDPN TSPAN13 CCL2 FBLN2 GP1BB EPB41L4A MMP13 MXD3 DENND2A IL1R2 APOL1 CD3E MTSS1 JUP SYNPO NFIB PTPRG ADM CCND1 NOL4 HEG1 ADAMTSL2 HTRA1 CCDC102B RIPOR3 ENG EIF4E3 FSTL1 TYMP EGFR IRF8 CYBB RGL1 MNDA LTBP1 DOCK1 CPXM1 MEOX2 AQP1 ABCA6 CCSER1 LMNA DYSF TSC22D3 TJP1 IRAG1 DACT2 TAGAP MSC ADAMDEC1 PDE3B LTF CCR7 ERRFI1 DST SDK1 LGALS3BP A4GALT LCNL1 OLFML3 RELL1 CST3 ATP6AP1 ADAM28 CD276 GNLY SPIB RSAD2 FLT4 TLR10 CLNK IL10 C1orf54 KYNU SMAD3 JPH4 MYH11
